Paper: PMC4360232
Source: Rummagene, which extracts columns of genes from supplementary tables. Genes are given as human symbols even where the study used another organism, and not in the table's order.

Column: pyu066.nxml--Gene_symbol
Caption: We found 17 genes with significant differential expression (**Table 4**)  Genes with Significant Differential Expression in Schizophrenia Patients Before and After Treatment with AntipsychoticsADAMTS2CD177UNC45BCRISP3RPPH1ALPLMMP8OLR1OLFM4CEACAM8ABCA13RFX2LTFGPER1CNTNAP3ENTPD2INSC
Genes (16): ABCA13, ADAMTS2, ALPL, CD177, CEACAM8, CNTNAP3, CRISP3, ENTPD2, GPER1, INSC, LTF, MMP8, OLFM4, OLR1, RFX2, UNC45B
